Paper: PMC9714574
Source: Rummagene, which extracts columns of genes from supplementary tables. Genes are given as human symbols even where the study used another organism, and not in the table's order.

Column: Table1.DOCX-0-Gene
Caption: Click here for additional data file
Genes (172): ACOT7 ACTBL2 ACTR3 AGL AHCY AHR ARPC1A ATOX1 ATP6V0A1 BCL2L13 BPGM CACNA2D1 CAP1 CAVIN2 CCN2 CCND1 CCT3 CCT4 CCT5 CCT7 CD36 CDA CFL1 CHMP1A CKB CLPTM1L CLTA CNN2 COMP COPS5 COPS6 CORO1C CRYAB CRYL1 CSNK2B CTPS1 CTTN DBN1 DHRS3 DNAJC5 DOHH DPP9 DSTN DUSP3 DYNLRB1 DYNLT3 EIF3F ELOC ENAM EPB41L2 EXOC2 FBXL18 FHL2 FKBP4 FLAD1 G3BP1 GIPC1 GLO1 GLS GPX1 GSN HEBP2 HGS HSPB1 HSPB6 HSPBP1 IMPA1 IPO7 JPT1 KGD4 LANCL1 LCMT1 LDHB LGMN LIMCH1 LMO7 MAN2B2 MAP1B MAPK1 MCTS1 MINDY3 MPRIP MRPS21 MT1E MTCH1 MYH9 NAXE NEXN NHERF1 NUTF2 OLA1 OPA1 PACS1 PAFAH1B2 PCMT1 PDLIM4 PDLIM7 PEA15 PEBP1 PFDN2 PFDN5 PFN1 PGK1 PIP5K1A PLCG1 PNP PPIL1 PPP1CA PPP1R12A PPP6R1 PPP6R2 PRKACB PRKAR1A PRNP PRPS1 PSMA5 PSMB6 PSMC3 PSMD8 PTPN11 PVR PYGL RDH10 RECK REEP5 RFTN1 RMC1 RRM2B RTCB RTN4 S100A16 SBDS SEC22B SERINC1 SERINC3 SLC25A4 SPECC1L SRXN1 ST13 STIP1 STRN4 STUB1 TBC1D10B TCP1 TIGAR TIPE3 TMEM205 TMOD2 TNS3 TOR1AIP2 TP53I3 TRIM32 TRPV2 TUBA1B TUBA1C TUBB TUBB4B TUBB6 TUBB8 TXNDC17 TXNL1 TXNRD1 UBE2K UBE2N UFD1 USP14 VKORC1L1 VTA1 WDR26 YAP1 YPEL5 ZYX

Column: Table2.DOCX-0-Gene
Caption: Click here for additional data file
Genes (198): AARS2 ABHD2 AGPS AKR1C3 ALDH9A1 ALPL AMDHD2 ANP32A ANP32B ARCN1 ARHGAP6 ARMC10 ASL ASPH BABAM1 C1S C3 CA12 CACYBP CAD CALR CBR3 CERCAM CHI3L1 CISD1 CLU CNBP CNOT1 CNPY2 CNPY3 CNTNAP1 COL14A1 COL5A2 COLGALT1 COX4I1 CPSF1 CRTAP CTSL CYP51A1 DDOST DGLUCY DHRS4 DHX15 DNAJC10 DOCK11 DOLPP1 EBP ECPAS EDF1 EIF3I ELP2 ERAP1 ERH ERP29 EXOSC5 FBN1 FHOD1 FNDC3A G6PD GALK1 GBP2 GFPT2 GLUL GMPPA GMPPB GPAA1 H6PD HINT2 HMGCS1 HSD11B1 HSP90B1 HSPA1B HSPA5 HYOU1 IDH1 IGF2R ITM2B KPNA2 LACC1 LAMA4 LAMC1 LDLR LMNA MAGOHB MPG MRGPRF MRPL13 MRPL49 MRPL9 MRPS11 MSH2 MTREX MYCBP2 NADSYN1 NDUFA5 NDUFB10 NME3 NNMT NOL6 NR3C1 NUCKS1 OPLAH P3H1 P3H3 PARP9 PC PCNA PCYT1A PDAP1 PDIA4 PDIA6 PEDS1 PGD PHPT1 PIGS PIR PLEKHF1 PLIN2 PLOD1 PLSCR1 PNMA2 PNO1 POGLUT1 POR PPL PRDX5 PSEN1 PSMB9 PSME2 PTMA PTPN23 PTPRG PYM1 RAB34 RAE1 RAVER1 RDH11 RGPD3 RNF213 RPL28 RPL38 RPLP0 RPN1 RPN2 RPRD1B RPS11 RPS15A RPS3A RRBP1 SAFB SAMD9 SAP18 SDCBP SEC23A SEC61A1 SELENBP1 SERBP1 SF3B3 SLC16A7 SLC27A3 SLC30A1 SLC30A7 SLC39A14 SMCHD1 SPRYD4 SRP72 SRPRB SRSF10 SRSF6 STAT2 STRIP1 SULT1A4 SUN1 SUN2 SYMPK TALDO1 TBC1D15 TBC1D2B TBL2 TKFC TKT TM9SF4 TMEM43 TMTC3 TOM1 TREX1 TRIM47 TSPAN14 TYMP UBA7 UBE2L6 UBTF UGGT1 UTP6 VAC14 WDR82 ZC3H15 ZC3HAV1
